Gene lists read by software from the paper's tables and supplementary files (Rummagene). Names were converted to human gene symbols, whatever the organism studied; row order is not kept.

Genes (1379): AAK1 ABHD2 ABI3 ABLIM1 ABTB1 ACAA1 ACADVL ACAP1 ACAP2 ACER3 ACOX1 ACSL1 ACSL4 ACTB ACTN1 ACTN4 ACTR2 ACTR3 ADA2 ADAM10 ADAP1 ADAP2 ADCY7 ADD3 ADGRE2 ADGRE5 ADISSP ADPGK ADTRP AFTPH AGO4 AGPAT2 AGPAT3 AGTRAP AHNAK AHR AIF1 ALDH2 ALDH3B1 ALOX5 ALYREF AMPD2 ANKRD12 ANP32A ANP32E ANPEP ANTKMT ANXA2 ANXA2R ANXA4 ANXA5 AOAH AP1B1 AP1S2 AP2A1 AP2S1 AP3M2 APAF1 APLP2 APMAP APOBEC3A APOBEC3G APOBR AQP3 ARAP1 ARAP2 ARF3 ARF5 ARGLU1 ARHGAP15 ARHGAP18 ARHGAP24 ARHGAP26 ARHGAP27 ARHGAP30 ARHGAP4 ARHGAP5 ARHGAP9 ARID3A ARL14EP ARL8B ARPC1B ARPC2 ARPC3 ARPC4 ARPC5 ARRB1 ARRB2 ARRDC3 ASAH1 ASAP1 ASGR1 ATF7IP2 ATG16L2 ATG3 ATOX1 ATP1B3 ATP2B1 ATP5F1E ATP5MF ATP5MJ ATP6AP1 ATP6V0A1 ATP6V0B ATP6V0C ATP6V0D1 ATP6V0E1 ATP6V1A ATP6V1B2 ATP6V1F ATP8B2 AUTS2 BACH1 BASP1 BAZ1A BAZ2B BCL11B BCL2 BCL2A1 BCL6 BICD2 BID BIN1 BIRC3 BLOC1S1 BLOC1S6 BLVRA BLVRB BMP2K BNIP2 BNIP3L BOD1L1 BOLA3 BRD2 BRD4 BRI3 BRK1 BST1 BST2 BTF3 BTK C11orf21 C19orf38 C1QBP C1orf162 C3AR1 C5AR1 C9orf72 CALHM6 CALM1 CALM2 CALM3 CALML4 CAMK1 CAMK4 CAMKK2 CANX CAP1 CAPG CAPNS1 CAPZA1 CAPZA2 CARD16 CARD19 CASP1 CAST CAT CBLL1 CCDC107 CCDC50 CCDC66 CCDC69 CCDC88A CCDC88B CCL5 CCND2 CCNG2 CCNY CCPG1 CCR1 CCR2 CCR6 CCR7 CCSER2 CD14 CD163 CD1D CD2 CD247 CD28 CD300A CD300E CD300LF CD302 CD33 CD36 CD3D CD3E CD3G CD4 CD40LG CD44 CD47 CD59 CD63 CD68 CD69 CD74 CD86 CD8B CD93 CD96 CDA CDC14A CDC25B CDC42 CDK2AP1 CDKN1C CEBPA CEBPB CEBPD CELF1 CELF2 CEP170 CERT1 CFAP36 CFAP68 CFAP97 CFD CFH CFL1 CFLAR CFP CHCHD2 CHD9 CHMP1B CHMP2A CHP1 CHPT1 CHST15 CIAO2A CIITA CIMAP1B CISH CKLF CLCN7 CLEC12A CLEC2D CLEC4A CLEC4E CLEC7A CLIC1 CLTA CLTB CLTC CMC1 CMIP CMTM6 CMTM7 CNPY3 COLGALT1 COMMD6 COMMD9 COMT COPA COPE CORO1C COTL1 COX5B COX6A1 COX6B1 COX7B COX7C COX8A CPD CPEB4 CPPED1 CPT1A CPVL CREB5 CREG1 CRTAP CSF1R CSF2RA CSF2RB CSF3R CSGALNACT2 CST3 CST7 CSTA CSTB CTBP2 CTDSP1 CTNNA1 CTSB CTSC CTSD CTSL CTSS CTSZ CUTA CUX1 CWF19L2 CX3CR1 CXCL16 CXCR3 CYBA CYBB CYFIP1 CYLD CYP1B1 CYP27A1 CYRIA CYRIB CYSLTR1 CYTH4 DAPP1 DAZAP2 DBI DBNL DBP DDAH2 DDIT4 DDX24 DENND10 DENND3 DGKA DIAPH1 DICER1 DMXL2 DNAJA1 DNAJC13 DNAJC4 DNAJC7 DOCK2 DOCK5 DOCK8 DOK2 DOK3 DPEP2 DPP4 DPYD DPYSL2 DUS1L DUSP1 DUSP16 DUSP2 DUSP6 DYNC1LI1 DYNLL1 DYNLT1 DYNLT3 E2F3 EAF2 ECHDC1 EEF1A1 EEF1B2 EEF1G EEIG1 EFHD2 EHBP1L1 EIF1AY EIF2AK4 EIF3D EIF3E EIF3F EIF4A1 EIF4E2 EIF4EBP1 ELF1 ELK3 ELOB EMILIN2 EML4 ENO1 ENTPD1 ENY2 EPB41 EPB41L3 EPN1 ERBIN ERCC1 ERICH1 ERN1 ERP44 ETS1 ETS2 EVI2A EVI2B EVI5 EVL EWSR1 F13A1 FAM107B FAM110A FAM120A FAM32A FAM91A1 FAR1 FAU FBP1 FBXL5 FCER1G FCGR1A FCGR2A FCGR2B FCGR3A FCGRT FCHO2 FCN1 FERMT3 FES FEZ2 FGD2 FGD4 FGL2 FGR FKBP11 FKBP15 FKBP1A FKBP8 FLNA FLOT1 FLOT2 FLT3LG FMNL1 FOS FOSL2 FOXN3 FPR1 FRAT2 FRMD4B FTH1 FTL FUCA2 FUT7 FXYD5 GAA GABARAP GAK GALK1 GALNT1 GAPDH GAPT GAS7 GASK1B GATA3 GATAD1 GBP2 GCA GDI2 GIMAP5 GIMAP7 GIMAP8 GLIPR1 GLIPR2 GLRX GLUL GMFG GNAI2 GNAQ GNAS GNB1 GNB2 GNB4 GNG10 GNG5 GNLY GNS GOLGA8A GPBAR1 GPCPD1 GPR183 GRB2 GRINA GRK2 GRK3 GRN GSAP GSN GSTK1 GSTO1 GSTP1 GTF2I GZMA GZMK H1-2 H1-3 H2AJ H3-3A H3-3B H4C3 HACD4 HAPLN3 HAVCR2 HCK HCLS1 HCST HDAC9 HEBP1 HELB HERPUD1 HEXB HEXIM1 HHEX HIF1A HIGD2A HINT1 HIPK3 HK3 HLA-B HLA-DMA HLA-DMB HLA-DPA1 HLA-DPB1 HLA-DQA1 HLA-DQA2 HLA-DQB1 HLA-DRA HLA-DRB1 HLA-DRB5 HM13 HMGN2 HMGN3 HMOX1 HNMT HNRNPA1 HNRNPH2 HOOK3 HRH2 HSBP1 HSP90AB1 HSPA1A HSPA6 HSPA8 HVCN1 ID2 IDH2 IDS IER3 IER5 IER5L IFI16 IFI27L2 IFI30 IFITM1 IFITM2 IFITM3 IFNGR1 IFNGR2 IFT38 IGF2R IGFBP7 IGSF6 IKZF3 IL10RA IL10RB IL13RA1 IL17RA IL18 IL2RA IL2RG IL32 IL7R IMPA2 IMPDH1 INPP4B INPP5D IQGAP1 IQSEC1 IRAG2 IRAK3 IRF1 IRF2BP2 IRF5 IRF8 IRS2 ISG20 ITGA4 ITGAL ITGAM ITGAX ITGB1 ITGB2 ITGB7 ITK ITPRID2 ITPRIPL2 ITSN2 JAK2 JAML JDP2 JPT1 JUN JUNB KCNAB2 KCNE3 KCNK6 KCTD12 KCTD20 KDM6B KDSR KIAA0232 KIAA0319L KIAA0513 KIAA0930 KIF2A KIF5C KLF10 KLF2 KLF4 KLRB1 KMT2C KYNU LACTB LAIR1 LAIR2 LAMP2 LAMTOR1 LAMTOR2 LAMTOR4 LAMTOR5 LAP3 LAPTM4A LAPTM5 LAT LAT2 LCK LCP1 LDHB LEPROT LEPROTL1 LFNG LGALS1 LGALS2 LGALS9 LILRA1 LILRA2 LILRA5 LILRB1 LILRB2 LILRB3 LIME1 LIMS1 LINS1 LIPA LITAF LMO2 LPCAT1 LPCAT2 LPIN2 LRP1 LRRC25 LRRFIP1 LRRK2 LSP1 LST1 LTA4H LTB LTBR LY86 LY96 LYL1 LYN LYST LYZ MACROH2A1 MAF MAFB MAL MAN2B1 MANBA MAP2K3 MAP3K11 MAP3K2 MAP3K3 MAP3K4 MAP3K8 MAPK1 MAPK14 MAPKAPK3 MARCKS MARCKSL1 MAT2A MATK MAVS MBD2 MBOAT7 MBP MCL1 MCTP1 MDFIC MED13 MED13L MEF2A MEF2C MEFV MEGF9 METRNL METTL9 MFSD1 MGAT1 MGAT4A MGST1 MGST2 MIDN MIF MIS18BP1 MKRN1 MLLT3 MNDA MOB1A MOB3A MPEG1 MPP1 MPRIP MRPL16 MRPL20 MS4A4A MS4A6A MS4A7 MSL1 MSL3 MSN MSR1 MSRB1 MSRB2 MT-CO1 MT-CO2 MT-CO3 MT-ND5 MT2A MTDH MTPN MTSS1 MXD1 MYADM MYBL1 MYC MYD88 MYL12A MYL6 MYO15B MYO1F MYO1G MYO9B MYOF MZT2A MZT2B NAA38 NAAA NACA NACC2 NADK NAGA NAGK NAIP NAMPT NBEAL2 NBPF14 NBPF19 NBR1 NCF1 NCF2 NCF4 NCKAP1L NCOA3 NCOA4 NCOA7 NCOR2 NDUFA1 NDUFA13 NDUFA2 NDUFB1 NDUFS6 NDUFS7 NEDD8 NEFL NFAM1 NFE2 NFKBIZ NICOL1 NIN NINJ1 NKG7 NLRP3 NMI NMRK1 NOP10 NOP53 NOSIP NOTCH2 NPC2 NPDC1 NPL NPM1 NPTN NR1D2 NR3C1 NRG1 NRGN NSD3 NSFL1C NSG1 NUDT16 NUDT3 NUMB NUP214 OAS1 OAZ1 OAZ2 OCIAD2 ODF2L OGFR OGFRL1 OPTN OS9 OSBPL11 OSBPL8 OSCAR OXA1L OXNAD1 P2RY13 PABPN1 PAG1 PAK1 PARVG PAXX PBXIP1 PCSK1N PDCD4 PDCD5 PDE4D PDK4 PDXK PEA15 PEBP1 PECAM1 PELI1 PET100 PFN1 PGAM1 PGD PGK1 PGLS PHC2 PHF1 PHIP PHPT1 PI16 PIBF1 PICALM PIK3AP1 PIK3CG PIK3IP1 PILRA PIM1 PKIA PKM PLAAT3 PLAUR PLBD1 PLCB2 PLCG2 PLD3 PLEK PLEKHB2 PLEKHO1 PLEKHO2 PLIN2 PLIN3 PLP2 PLSCR1 PLSCR3 PLXDC2 PLXNB2 PLXNC1 PNISR PNPLA6 POLD4 POLE4 POLR2E POLR2L POMP POU2F2 PPA1 PPM1F PPP1CA PPP1R18 PPP1R9B PPP4C PPT1 PRAM1 PRCP PRDM1 PRDX2 PRDX5 PRELID1 PREX1 PRF1 PRKACA PRKAG2 PRKAR1A PRKCA PRKCB PRKCD PRMT2IP PRR13 PRR5 PSAP PSEN1 PSENEN PSIP1 PSMA4 PSMA6 PSMB10 PSMB3 PSMB7 PSTPIP1 PSTPIP2 PTAFR PTBP3 PTEN PTGER2 PTK2B PTMS PTP4A2 PTPN12 PTPN13 PTPN18 PTPN4 PTPN6 PTPRC PTPRE PTPRJ PTTG1IP PXN PYCARD PYGL QKI QPCT RAB10 RAB11A RAB11FIP1 RAB1B RAB24 RAB27A RAB31 RAB32 RAB3D RAB5C RAB5IF RAB7A RAC1 RACK1 RALB RAN RAP1B RAP2B RARA RARG RASA3 RASSF2 RASSF4 RB1 RBM39 RBM47 RBM5 RBP7 RBPJ RCAN3 RCOR1 REEP5 REL RELT RETREG1 RGCC RGS14 RGS18 RGS19 RGS2 RHOA RHOB RHOC RHOG RHOH RHOQ RILPL2 RIN2 RIN3 RNASE6 RNASEK RNF13 RNF130 RNF141 RNF144B RNF149 RNF181 RNF24 RNH1 RNPEP ROCK1 RORA RORC RP2 RPL10 RPL10A RPL11 RPL12 RPL13 RPL14 RPL17 RPL18 RPL18A RPL19 RPL21 RPL22 RPL23A RPL24 RPL26 RPL27 RPL28 RPL29 RPL3 RPL30 RPL32 RPL34 RPL35 RPL35A RPL36 RPL36A RPL36AL RPL37 RPL38 RPL39 RPL4 RPL41 RPL5 RPL6 RPL7A RPL8 RPL9 RPLP0 RPLP1 RPLP2 RPN1 RPS10 RPS12 RPS13 RPS14 RPS15 RPS15A RPS16 RPS18 RPS19 RPS2 RPS21 RPS23 RPS25 RPS26 RPS27 RPS27A RPS28 RPS29 RPS3 RPS3A RPS4X RPS4Y1 RPS5 RPS6 RPS7 RPS8 RPS9 RPSA RRAS RTF2 RTN3 RTN4 RXRA RYBP S100A10 S100A11 S100A12 S100A4 S100A6 S100A8 S100A9 S1PR1 SAMHD1 SAP30 SARAF SASH3 SAT1 SAT2 SATB1 SCAF11 SCIMP SCLT1 SCO2 SCPEP1 SDCBP SEC11A SEC14L1 SECTM1 SELENOM SEMA4A SEPTIN1 SEPTIN2 SERF2 SERPINA1 SERPINB1 SERPINB6 SFT2D1 SFT2D2 SGK1 SGK3 SH2B3 SH3BGRL SH3BGRL3 SH3BP2 SH3KBP1 SH3YL1 SHKBP1 SHTN1 SIDT2 SIGLEC10 SIPA1 SIPA1L1 SIRAL2 SIRPA SIRPB1 SIT1 SKAP1 SKAP2 SLAMF1 SLC11A1 SLC12A9 SLC15A3 SLC16A3 SLC20A1 SLC24A4 SLC25A37 SLC25A6 SLC27A3 SLC2A4RG SLC2A6 SLC31A2 SLC36A4 SLC38A1 SLC43A2 SLC66A2 SLC6A6 SLC7A7 SLC8A1 SLFN5 SMAP1 SMAP2 SMCO4 SMIM14 SMS SNAP23 SNF8 SNX10 SNX18 SNX2 SNX27 SNX29 SNX3 SOCS2 SOD2 SORL1 SORT1 SOS2 SOX4 SP3 SPECC1 SPEN SPG11 SPG21 SPI1 SPINT2 SPNS1 SPOCK2 SPOPL SPPL2A SPSB3 SPTAN1 SPTLC2 SRA1 SRGAP2 SRGN SRSF8 SRSF9 SSH2 ST8SIA4 STAB1 STAT2 STAT6 STMN3 STMP1 STX10 STX11 STX7 STXBP2 SULF2 SULT1A1 SUPT4H1 SWAP70 SYK SYNGR2 SYTL1 TACC1 TAGLN2 TALDO1 TAOK3 TAPBP TARS3 TBC1D10C TBC1D4 TBC1D9 TBXAS1 TC2N TCF4 TCF7 TCF7L2 TCIRG1 TENT5A TESC TESPA1 TET2 TFEC TGFBI TGFBR2 TGOLN2 THEM4 THEMIS2 THOC3 TIMM8B TIMP2 TIPE2 TK2 TKT TLE3 TLE5 TLK1 TLN1 TLR1 TLR2 TLR4 TLR8 TM9SF2 TMBIM4 TMEM123 TMEM127 TMEM154 TMEM156 TMEM167A TMEM170B TMEM176A TMEM176B TMEM205 TMEM219 TMEM238 TMEM243 TMEM273 TMEM33 TMSB10 TMSB4X TMT1A TNFAIP2 TNFAIP8 TNFRSF18 TNFRSF1A TNFRSF1B TNFRSF25 TNFRSF4 TNFSF10 TNFSF13 TNFSF13B TNIK TNRC18 TOB1 TOMM20 TOMM6 TOMM7 TPI1 TPM3 TPM4 TPP1 TPST2 TPT1 TRABD2A TRADD TRAPPC5 TRAT1 TREM1 TRIM38 TRIM8 TRIOBP TRIP12 TRMT1 TRPS1 TSHZ2 TSPAN32 TSPO TSTD1 TTC39C TTYH3 TUBA1A TUBA1B TUT7 TWF2 TXNDC17 TXNRD1 TYMP TYROBP UBC UBE2D1 UBE2J1 UBE2R2 UBE2W UBL5 UBR2 UNC119 UNC93B1 UQCR10 UQCR11 UQCRC1 UQCRFS1 UQCRH UQCRQ USP10 USP15 UXT VAMP3 VAMP5 VAMP8 VASP VAV3 VCAN VMP1 VNN2 VPS29 VSIR VSTM1 WARS1 WAS WASF2 WASHC4 WDR1 WDR11 WDR83OS WIPF1 WNK1 WSB1 XPO1 YBX3 YWHAB ZAP70 ZBTB24 ZBTB7A ZC3HAV1 ZDHHC20 ZDHHC7 ZEB2 ZFAND5 ZFHX3 ZFP36 ZFP36L1 ZFP36L2 ZFR ZFYVE16 ZMYM4 ZNF106 ZNF385A ZNF467 ZNF706 ZSWIM6 ZYX
Column: pnas.2221007120.sd06.xlsx-Th17-Unnamed_0
Caption: Dataset S06 (XLSX)  Click here for additional data file

Genes (1312): AAK1 ABHD14A ABHD5 ABI3 ABLIM1 ABTB1 ACADVL ACAP1 ACAP2 ACER3 ACSL1 ACSL4 ACTB ACTN1 ACTR2 ADA2 ADAM10 ADAP1 ADAP2 ADCY7 ADGRE2 ADGRE5 ADISSP AGO4 AGPAT2 AGTPBP1 AGTRAP AHNAK AHR AIF1 AKAP13 AKR1A1 ALDH1A1 ALDH2 ALDH3B1 ALOX5 AMPD2 ANAPC16 ANK3 ANKRD12 ANKRD36B ANKRD36C ANP32A ANP32E ANPEP ANXA2 ANXA2R ANXA4 ANXA5 AOAH AP1S2 AP2A1 AP2S1 AP5B1 APAF1 APLP2 APOBEC3A APOBR AQP3 ARAP1 ARGLU1 ARHGAP15 ARHGAP18 ARHGAP24 ARHGAP26 ARHGAP27 ARHGAP30 ARID1A ARID3A ARL4C ARPC1B ARPC2 ARPC3 ARPC4 ARPC5 ARRB1 ARRB2 ARRDC3 ASAH1 ASAP1 ASGR1 ATF4 ATF7IP2 ATG16L2 ATG3 ATOX1 ATP1B3 ATP2B1 ATP5F1C ATP5F1E ATP5MF ATP5MJ ATP5PB ATP6AP1 ATP6AP2 ATP6V0A1 ATP6V0B ATP6V0C ATP6V0D1 ATP6V0E2 ATP6V1A ATP6V1B2 ATP6V1F B2M BACH1 BAG6 BASP1 BAZ2B BCL11B BCL2 BCL2A1 BCL6 BICD2 BID BIN1 BLOC1S1 BLVRA BLVRB BMP2K BNIP2 BNIP3L BRD2 BRI3 BRK1 BST1 BST2 BTF3 BTG1 BTK BUB3 C11orf21 C12orf57 C19orf38 C1orf162 C1orf56 C3AR1 C5AR1 C9orf72 CA5B CACUL1 CALHM6 CALM1 CALM2 CALM3 CALML4 CAMK1 CAMK4 CAMKK2 CANX CAP1 CAPG CAPNS1 CAPZA1 CAPZA2 CARD16 CASK CASP1 CAST CAT CCDC107 CCDC50 CCDC66 CCDC69 CCDC85B CCDC88A CCDC88B CCND2 CCNG2 CCNY CCPG1 CCR1 CCR6 CCR7 CCSER2 CCT4 CD14 CD163 CD1D CD2 CD226 CD247 CD27 CD28 CD300A CD300C CD300E CD300LF CD302 CD33 CD36 CD3D CD3E CD3G CD4 CD40LG CD44 CD47 CD52 CD55 CD6 CD63 CD68 CD69 CD7 CD74 CD86 CD8B CD93 CD96 CDA CDC14A CDC42 CDK2AP1 CDKN1B CDKN1C CDV3 CEBPA CEBPB CEBPD CELF1 CELF2 CEP170 CERT1 CFAP36 CFAP97 CFD CFL1 CFLAR CFP CHMP1B CHMP2A CHP1 CHPT1 CHST15 CIAO2A CIITA CIMAP1B CISH CKLF CLDND1 CLEC12A CLEC2D CLEC4A CLEC4E CLEC7A CLTA CLTC CMIP CMPK1 CMTM6 CNPY3 COLGALT1 COMMD6 COMT COPA COPE CORO1C COTL1 COX5A COX5B COX6B1 COX7C COX8A CPD CPPED1 CPVL CR1 CREB5 CREG1 CRTAP CSF1R CSF2RA CSF2RB CSF3R CST3 CSTA CSTB CTBP2 CTBS CTNNA1 CTSB CTSC CTSD CTSH CTSS CTSZ CUTA CUX1 CX3CR1 CXCL16 CXCR3 CYB5R4 CYBA CYBB CYFIP1 CYLD CYP1B1 CYP27A1 CYRIA CYRIB CYSLTR1 CYTH4 CYTIP DAPP1 DAZAP2 DBI DBNL DCP2 DDAH2 DDIT4 DDX24 DENND10 DENND2D DENND3 DENND5A DGKA DICER1 DMXL2 DOCK2 DOCK5 DOCK8 DOK3 DPP4 DPYD DPYSL2 DSE DST DUSP1 DUSP16 DUSP6 DYNLL1 DYNLT3 E2F3 EAF2 EEF1A1 EEF1B2 EEF1G EEIG1 EFHD2 EHBP1L1 EIF1AY EIF3A EIF3F EIF4A1 EIF4EBP1 ELOB EMILIN2 EML4 ENO1 ENTPD1 ENY2 EP300 EPB41 EPB41L3 EPC1 EPN1 ERCC1 ERICH1 ERN1 ESCO1 ETS1 ETS2 EVI2A EVI2B EVI5 EVL EWSR1 F13A1 FAM107B FAM110A FAM120A FAR1 FAU FBLN5 FBP1 FBXL5 FCER1G FCGR1A FCGR2A FCGR2B FCGR3A FCGRT FCN1 FERMT3 FES FEZ2 FGD2 FGD4 FGL2 FGR FHL3 FKBP11 FKBP15 FKBP1A FLNA FLOT1 FLOT2 FLT3LG FMNL1 FNBP4 FNDC3B FOS FOSL2 FPR1 FRAT2 FTH1 FTL FXYD5 G6PD GAA GABARAP GALM GALNT1 GAPDH GAPT GAS7 GASK1B GATA3 GBP5 GCA GDI2 GIMAP1 GIMAP5 GIMAP7 GIMAP8 GLIPR1 GLIPR2 GLRX GLUL GMIP GNAI2 GNAQ GNB1 GNB2 GNB4 GNG10 GNG5 GNLY GNS GOLGA8A GOLGA8B GPBAR1 GPBP1 GPCPD1 GPR171 GPR183 GRB2 GRINA GRK2 GRK3 GRN GSN GSTK1 GSTO1 GSTP1 GTF2I GTF3A H1-2 H1-3 H1-4 H3-3A H4C3 HCK HCLS1 HDAC9 HDLBP HEBP1 HELB HERPUD1 HEXB HEXIM1 HHEX HIF1A HINT1 HIPK2 HIPK3 HK3 HLA-DMA HLA-DMB HLA-DPA1 HLA-DPB1 HLA-DQA1 HLA-DQA2 HLA-DQB1 HLA-DRA HLA-DRB1 HLA-DRB5 HLA-F HMGN1 HMOX1 HNMT HNRNPA1 HNRNPF HOMER3 HOOK3 HOPX HRH2 HSBP1 HSD17B11 HSH2D HSPA1A HSPA6 HSPA8 HVCN1 ID2 IER3 IER5 IER5L IFI16 IFI30 IFITM1 IFITM2 IFITM3 IFNGR1 IFNGR2 IGF2R IGFBP7 IGSF6 IKZF3 IL10RB IL13RA1 IL17RA IL18 IL2RG IL32 IL6R IL7R IMPA2 IMPDH1 INPP4B INPP5D IQGAP1 IQSEC1 IRAG2 IRAK3 IRF1 IRF2BP2 IRF5 IRF8 IRS2 ISG20 ITGA4 ITGA6 ITGAL ITGAM ITGAX ITGB1 ITGB2 ITGB7 ITK ITM2A ITPRIPL2 JAK2 JAML JDP2 JUNB KCNE3 KCNK6 KCTD12 KDM1B KDSR KIAA0513 KIAA0930 KIF2A KLF10 KLF2 KLF4 KLF7 KLRB1 KLRG1 KYNU LACTB LAIR1 LAMP2 LAMTOR1 LAMTOR2 LAMTOR4 LAMTOR5 LAP3 LAPTM4A LAPTM5 LASP1 LAT LAT2 LBH LCK LCP1 LDHB LDLRAP1 LEPROTL1 LFNG LGALS1 LGALS2 LGALS3 LGALS9 LILRA1 LILRA2 LILRA5 LILRA6 LILRB1 LILRB2 LILRB3 LIME1 LIPA LMO2 LPCAT2 LPIN2 LRP1 LRRC25 LRRFIP1 LRRK2 LSP1 LST1 LTA4H LTB LTBP4 LTBR LUC7L3 LY86 LY96 LYAR LYL1 LYN LYST LYZ MACROH2A1 MAF MAFB MAL MAN2B1 MANBA MAP2K3 MAP3K1 MAP3K11 MAP3K2 MAP3K20 MAP3K3 MAP3K8 MAPK1 MAPK14 MAPKAPK3 MARCKS MARCO MBOAT7 MCL1 MCOLN1 MCTP1 MCUB MDFIC MED10 MED13L MEF2A MEF2C MEFV MEGF9 METRNL MFSD1 MGAT1 MGAT4A MGAT5 MGST1 MGST2 MICU1 MIDN MIF MIS18BP1 MLXIP MNDA MOB1A MPEG1 MPHOSPH8 MPP1 MS4A4A MS4A6A MS4A7 MSL1 MSN MSR1 MSRB1 MSRB2 MT-CO1 MT-CO3 MT-ND1 MT-ND4L MT2A MTDH MTPN MTRFR MTSS1 MXD1 MYADM MYBL1 MYC MYD88 MYL12A MYL6 MYO15B MYO1F MYO1G MYO9B MYOF MZT2A MZT2B N4BP2L2 NAA38 NAAA NACC2 NADK NAGA NAGK NAIP NAMPT NAP1L1 NBDY NBEAL2 NBPF14 NBPF19 NCF1 NCF2 NCF4 NCK2 NCKAP1L NCOA1 NCOA4 NCOA7 NCOR2 NDUFA2 NDUFB1 NDUFB7 NDUFS6 NDUFS7 NDUFV3 NELL2 NFAM1 NFE2 NFE2L2 NFKBIZ NICOL1 NIN NINJ1 NKG7 NKTR NLRP1 NLRP3 NME3 NMRK1 NMT2 NOP10 NOP53 NOSIP NOTCH2 NPC2 NPL NPM1 NPTN NRG1 NRGN NRROS NSD3 NSG1 NUDT16 NUDT3 NUFIP2 NUMB NUP214 NXF1 OAS1 OAZ1 OAZ2 OCIAD2 ODF2L OFD1 OGFR OGFRL1 OPTN ORMDL1 OS9 OSBPL11 OSBPL8 OSCAR OTULINL OXA1L OXNAD1 P2RX7 P2RY13 PABPC1 PABPC4 PAG1 PAK1 PARP14 PARVG PAXX PBXIP1 PCBP1 PDCD4 PDCD6IP PDE4D PDE7A PDK4 PDXK PEA15 PEBP1 PECAM1 PELI1 PERP PFN1 PGAM1 PGD PGK1 PGLS PHC2 PHF1 PHF20L1 PHF21A PHIP PIBF1 PICALM PIK3AP1 PIK3IP1 PIK3R1 PILRA PIM1 PKM PLAAT3 PLAAT4 PLAC8 PLAUR PLBD1 PLCB2 PLCG2 PLD3 PLEK PLEKHB2 PLEKHO1 PLEKHO2 PLIN3 PLK3 PLP2 PLSCR1 PLXDC2 PLXNB2 PLXNC1 PNISR PNPLA2 PNPLA6 POLD4 POLE4 POLR2L POMP POU2F2 PPM1F PPP1CA PPP1R15A PPP1R18 PPT1 PRAM1 PRCP PRDM1 PRDX2 PRDX5 PRELID1 PREX1 PRKACA PRKAR1A PRKCB PRKCD PRKCH PRMT2IP PRPF40A PSAP PSEN1 PSIP1 PSMA4 PSMB3 PTAFR PTBP3 PTEN PTGER2 PTMS PTP4A2 PTPN12 PTPN18 PTPN4 PTPN6 PTPRE PTPRJ PTRHD1 PTTG1IP PXN PYCARD PYGL QKI QPCT RAB10 RAB11FIP1 RAB1B RAB24 RAB27A RAB31 RAB32 RAB3D RAB5C RAB5IF RAB7A RAC1 RACK1 RALB RAP1B RAPGEF6 RARA RASGRP1 RASGRP4 RASSF2 RASSF4 RB1 RBL2 RBM47 RBM5 RBP7 RBPJ RCAN3 RCBTB2 RCOR1 REL RELT RESF1 REXO2 RGCC RGS18 RGS2 RHOA RHOB RHOC RHOG RHOH RHOQ RILPL2 RIN2 RIN3 RIOK3 RNASE6 RNASEK RNF13 RNF130 RNF141 RNF144B RNF149 RNF181 RNF24 RNH1 RNPEP ROCK1 RORA RPAP2 RPL10 RPL10A RPL11 RPL12 RPL13 RPL14 RPL17 RPL18 RPL18A RPL19 RPL21 RPL23A RPL24 RPL26 RPL28 RPL29 RPL3 RPL30 RPL32 RPL34 RPL35 RPL35A RPL36 RPL36A RPL36AL RPL37 RPL38 RPL39 RPL41 RPL5 RPL6 RPL7A RPL8 RPL9 RPLP0 RPLP2 RPN1 RPS10 RPS12 RPS13 RPS14 RPS15 RPS15A RPS17 RPS18 RPS19 RPS21 RPS23 RPS25 RPS26 RPS27 RPS27A RPS28 RPS29 RPS3 RPS3A RPS4X RPS4Y1 RPS5 RPS6 RPS6KA4 RPS7 RPS8 RPSA RRAS RRBP1 RTN3 RTN4 RXRA RYBP S100A10 S100A11 S100A12 S100A4 S100A6 S100A8 S100A9 S1PR1 SAMD3 SAMHD1 SAP30 SARAF SASH3 SAT1 SAT2 SBDS SCARB2 SCIMP SCLT1 SCML4 SCO2 SCPEP1 SDCBP SEC11A SEC14L1 SECTM1 SELENOM SELPLG SEMA4A SENP7 SEPTIN1 SERF2 SERPINA1 SERPINB1 SERPINB6 SESN1 SFT2D1 SFT2D2 SFXN1 SGK1 SH2B3 SH3BGRL SH3BGRL3 SH3BP2 SH3GLB1 SHKBP1 SHOC2 SHTN1 SIDT2 SIGLEC10 SIRAL2 SIRPA SIRPB1 SIT1 SKAP1 SKAP2 SKP1 SLAMF1 SLC11A1 SLC15A3 SLC16A3 SLC24A4 SLC25A37 SLC25A5 SLC25A6 SLC2A3 SLC2A6 SLC31A2 SLC38A1 SLC43A2 SLC6A6 SLC7A7 SLC8A1 SLF1 SLFN5 SMAP1 SMAP2 SMCO4 SMDT1 SNAP23 SNRPD2 SNRPN SNX10 SNX18 SNX2 SNX27 SOCS1 SOCS2 SOD2 SORL1 SORT1 SOX4 SP110 SP140L SP3 SPECC1 SPG11 SPG21 SPI1 SPOCK2 SPOPL SPSB3 SPTAN1 SPTLC2 SQSTM1 SRA1 SRGAP2 SRGN SRSF5 SRSF7 SSH2 SSR2 STAB1 STAT2 STAT4 STAT6 STING1 STK17A STK4 STMN3 STMP1 STOM STX10 STX11 STX7 STXBP2 SULF2 SULT1A1 SUMO3 SUPT4H1 SWAP70 SYK SYNE2 SYNGR2 SYNRG SYTL1 TACC1 TAF7 TAGLN2 TALDO1 TAOK3 TARS3 TBC1D10C TBC1D9 TBL1X TBXAS1 TC2N TCF4 TCF7 TCF7L2 TCIRG1 TECR TENT5A TESC TESPA1 TET2 TFEB TFEC TGFBI THEM4 THEMIS THEMIS2 THOC3 TIMM8B TIMP2 TKT TLE5 TLN1 TLR1 TLR2 TLR4 TLR8 TMEM123 TMEM154 TMEM167A TMEM170B TMEM176A TMEM176B TMEM204 TMEM238 TMEM243 TMEM35B TMEM91 TMSB10 TMSB4X TMT1A TNFAIP2 TNFAIP8 TNFRSF18 TNFRSF1A TNFRSF1B TNFRSF25 TNFRSF4 TNFSF10 TNFSF13 TNFSF13B TNRC18 TOMM7 TPD52 TPI1 TPM3 TPP1 TPT1 TRABD2A TRADD TRAF3IP3 TRAF5 TRAPPC5 TRAT1 TREM1 TRIM38 TRIM8 TRIOBP TRMT1 TRPS1 TSPAN4 TSPO TSTD1 TTC39C TTC7A TTYH3 TUBA1A TUBA1B TUT4 TUT7 TXNDC17 TYK2 TYMP TYROBP UBA1 UBC UBE2D1 UBE2E2 UBE2J1 UBE2Q2 UBE2R2 UCP2 UNC119 UNC93B1 UQCR11 UQCRC1 UQCRQ URI1 USP15 UXT VAMP3 VAMP5 VAMP8 VASP VAV3 VCAN VCL VMP1 VNN2 VSIR VSTM1 WAC WARS1 WAS WASF2 WASHC4 WDFY2 WDFY3 WDR11 WDR83OS WSB1 XBP1 YBX1 YBX3 YWHAE ZBTB7A ZC3HAV1 ZDHHC20 ZDHHC7 ZEB2 ZFAND5 ZFHX3 ZFP36 ZFP36L1 ZFP36L2 ZFYVE16 ZNF106 ZNF385A ZNF467 ZNF721 ZRANB2 ZSWIM6 ZYX
Column: pnas.2221007120.sd06.xlsx-Th1Th17-Unnamed_0
Caption: Dataset S06 (XLSX)  Click here for additional data file

Genes (1446): A1BG AAK1 ABHD14B ABHD2 ABHD5 ABI3 ABLIM1 ACADVL ACAP1 ACAP2 ACER3 ACSL1 ACSL4 ACTB ACTN4 ACTR2 ADA2 ADAM10 ADAM17 ADAM8 ADAP1 ADAP2 ADCY7 ADD3 ADGRE2 ADGRE5 ADISSP ADTRP AGO4 AGPAT2 AGTPBP1 AGTRAP AHCYL1 AHNAK AHR AIF1 AKIRIN2 AKNA ALDH1A1 ALDH2 ALDH3B1 ALOX5 ANK3 ANKRD12 ANKRD36 ANKRD36B ANKRD36C ANP32A ANP32B ANPEP ANTKMT ANXA1 ANXA2 ANXA2R ANXA4 ANXA5 AOAH AP1B1 AP1S2 AP2A1 AP2S1 AP3M2 APAF1 APLP2 APMAP APOBEC3A APOBEC3C APOBEC3G APOBR AQP3 ARAP1 ARF3 ARGLU1 ARHGAP15 ARHGAP18 ARHGAP24 ARHGAP26 ARHGAP27 ARHGAP30 ARID1A ARID3A ARID5B ARL4C ARLN ARMH1 ARPC1B ARPC2 ARPC3 ARPC4 ARPC5 ARRB1 ARRB2 ARRDC3 ASAH1 ASAP1 ASGR1 ATF6 ATG16L2 ATG3 ATOSB ATOX1 ATP11A ATP1B3 ATP2B1 ATP5F1B ATP5F1E ATP5ME ATP5MF ATP5MJ ATP5PB ATP6AP1 ATP6AP2 ATP6V0A1 ATP6V0B ATP6V0C ATP6V0D1 ATP6V0E2 ATP6V1A ATP6V1B2 ATP6V1F ATP8B2 AUP1 BACH1 BASP1 BAZ2B BCKDK BCL11B BCL2 BCL2A1 BCL6 BEX2 BEX3 BICD2 BID BIN1 BLOC1S1 BLOC1S6 BLVRA BLVRB BMP2K BNIP2 BNIP3 BNIP3L BRD2 BRI3 BRK1 BST1 BST2 BTF3 BTK BUB3 C11orf21 C12orf57 C12orf75 C19orf38 C1QBP C1orf162 C1orf56 C3AR1 C5AR1 C6orf62 C9orf72 CACUL1 CALHM6 CALM1 CALM2 CALML4 CAMK1 CAMK4 CAMKK2 CANX CAP1 CAPG CAPNS1 CAPZA1 CAPZA2 CARD16 CARD19 CASK CASP1 CASP8AP2 CAST CAT CBL CBLL1 CCDC50 CCDC66 CCDC69 CCDC88A CCDC88B CCL5 CCND2 CCNG2 CCNY CCPG1 CCR1 CCR2 CCR6 CCR7 CCSER2 CD14 CD163 CD1D CD2 CD247 CD27 CD28 CD300A CD300C CD300E CD300LF CD302 CD33 CD36 CD3D CD3E CD3G CD40LG CD44 CD47 CD5 CD58 CD6 CD63 CD68 CD69 CD7 CD74 CD86 CD8B CD93 CD96 CDA CDC14A CDC25B CDC42 CDC42EP3 CDC42SE2 CDK2AP1 CDKN1B CDKN1C CEBPA CEBPB CEBPD CENPC CEP170 CERT1 CFAP36 CFAP97 CFD CFL1 CFLAR CFP CHCHD10 CHCHD2 CHD2 CHD9 CHMP2A CHMP7 CHP1 CHPT1 CHST15 CIAO2A CIITA CIMAP1B CISH CKLF CLDND1 CLEC12A CLEC2B CLEC2D CLEC4A CLEC4E CLEC7A CLIC1 CLTA CLTB CLTC CMC1 CMIP CMTM3 CMTM6 CMTM8 CNPY3 COLGALT1 COMT COPE COPS9 CORO1B CORO1C COTL1 COX5A COX5B COX6B1 COX7B COX7C COX8A CPD CPEB4 CPPED1 CPT1A CPVL CR1 CREB5 CREG1 CRTAP CSF1R CSF2RA CSF2RB CSF3R CSGALNACT2 CST3 CST7 CSTA CSTB CTBP2 CTDNEP1 CTDSP1 CTNNA1 CTSB CTSC CTSD CTSH CTSS CTSW CTSZ CUTA CUX1 CX3CR1 CXCL16 CYB5R4 CYBA CYBB CYFIP1 CYLD CYP1B1 CYP27A1 CYRIA CYRIB CYTH4 DAPP1 DAZAP2 DBI DBNL DDAH2 DDIT4 DDX24 DEF8 DENND2D DENND3 DGKA DHRS7 DIAPH2 DICER1 DMXL2 DNAJC13 DOCK2 DOCK5 DOCK8 DOK2 DOK3 DPYD DPYSL2 DRAP1 DSE DUSP1 DUSP22 DUSP23 DUSP6 DYNC1LI1 DYNLL1 DYNLT1 DYRK2 EEF1A1 EEF1B2 EEF1G EFHD2 EHBP1L1 EIF1AY EIF3E EIF4A1 EIF4EBP1 ELOB EMILIN2 EML4 EMP3 ENO1 ENTPD1 ENY2 EP300 EPB41 EPB41L3 EPC1 EPN1 ERCC1 ERGIC1 ERICH1 ESF1 ESRRA ETS1 ETS2 ETV6 EVI2A EVI2B EVI5 EVL EWSR1 F13A1 FAM107B FAM110A FAM120A FAM91A1 FAR1 FAU FBLN5 FBLN7 FBP1 FBXL5 FCER1G FCGR1A FCGR2A FCGR2B FCGR3A FCGRT FCMR FCN1 FERMT3 FES FEZ2 FGD2 FGD4 FGL2 FGR FKBP15 FKBP1A FLII FLNA FLOT2 FLT3LG FMNL1 FNDC3B FOS FOSL2 FOXN3 FOXO3 FPR1 FRAT2 FRMD4B FRY FTH1 FTL FUOM FXYD5 FYN G6PD GAA GABARAP GADD45B GALNT1 GAPDH GAPT GAS7 GASK1B GCA GCC2 GCNT4 GDI2 GIMAP1 GIMAP2 GIMAP4 GIMAP5 GIMAP7 GIMAP8 GLIPR1 GLIPR2 GLOD4 GLRX GLUL GNAI2 GNAQ GNB1 GNB2 GNB4 GNG10 GNG5 GNLY GNS GOLGA8A GPBAR1 GPCPD1 GPR174 GPR183 GPX4 GRB2 GRINA GRK2 GRK3 GRK6 GRN GSAP GSN GSTK1 GSTO1 GSTP1 GTF2I GUK1 GYG1 GYPC GZMA GZMK H1-3 H1-4 H2AJ H3-3A H4C3 HACD4 HAVCR2 HAX1 HCK HCLS1 HCST HDAC9 HELB HERPUD1 HEXB HEXIM1 HHEX HIF1A HINT1 HIPK3 HIVEP2 HK3 HLA-B HLA-DMA HLA-DMB HLA-DPA1 HLA-DPB1 HLA-DQA1 HLA-DQA2 HLA-DQB1 HLA-DRA HLA-DRB1 HLA-DRB5 HM13 HMGN1 HMGN3 HMOX1 HNMT HNRNPA1 HNRNPF HOMER3 HOOK3 HOPX HRH2 HSBP1 HSD17B11 HSP90B1 HSPA1A HSPA6 HSPA8 HVCN1 ICOS ID2 ID3 IER2 IER3 IER5 IER5L IFI16 IFI27L2 IFI30 IFITM1 IFITM2 IFITM3 IFNGR1 IFNGR2 IGFBP7 IGSF6 IKBIP IKZF3 IL10RA IL10RB IL13RA1 IL15 IL17RA IL18 IL2RG IL32 IL6ST IL7R ILK IMPA2 IMPDH1 INPP4B INPP5D IPCEF1 IQGAP1 IRAK3 IRF2BP2 IRF3 IRF5 IRF8 IRS2 ISG20 ITGA4 ITGAL ITGAM ITGAX ITGB1 ITGB2 ITGB7 ITK ITM2A ITM2C ITPK1 ITPRID2 ITPRIPL2 JAK2 JAML JDP2 JMJD1C JUN JUNB KCNE3 KCTD12 KDM1B KIAA0513 KIAA0930 KIF2A KLF10 KLF2 KLF4 KLF6 KLRB1 KLRG1 KMT2C KYNU LACTB LAIR1 LAMP2 LAMTOR1 LAMTOR2 LAMTOR4 LAP3 LAPTM4A LAPTM5 LASP1 LAT LAT2 LBH LCK LCP1 LDHB LDLRAP1 LEF1 LEPROT LEPROTL1 LFNG LGALS1 LGALS2 LGALS3 LGALS9 LILRA1 LILRA2 LILRA5 LILRB1 LILRB2 LILRB3 LILRB4 LIME1 LIMS1 LINS1 LIPA LMO2 LMO4 LPCAT2 LPGAT1 LPIN2 LRP1 LRRC25 LRRFIP1 LRRK2 LSM10 LSP1 LST1 LTA4H LTB LTBR LY86 LY96 LYAR LYL1 LYN LYPLA1 LYST LYZ MACROH2A1 MAF MAFB MAGEH1 MAL MAML2 MAN2B1 MANBA MAP2K3 MAP3K11 MAP3K2 MAP3K20 MAP3K3 MAP3K8 MAPK1 MAPK14 MAPKAPK3 MARCKS MARCKSL1 MARCO MATK MBD2 MBOAT7 MCL1 MCOLN1 MCTP1 MCUB MDFIC MED13L MEF2A MEF2C MEFV MEGF9 METRNL METTL9 MFSD1 MGAT1 MGAT4A MGST1 MGST2 MIDN MIF MIS18BP1 MLLT3 MLXIP MNDA MOB1A MOB3A MPEG1 MPHOSPH8 MPP1 MPST MS4A4A MS4A6A MS4A7 MSN MSR1 MSRB1 MSRB2 MT-ATP6 MT-CO1 MT-CO2 MT-CO3 MT-CYB MT-ND1 MT-ND2 MT-ND4 MT-ND5 MT2A MTDH MTERF4 MTPN MTSS1 MXD1 MXD4 MYADM MYC MYD88 MYDGF MYL12A MYL6 MYO15B MYO1F MYO1G MYO9B MYOF MZT2A MZT2B N4BP2L2 NAA38 NAAA NACA NACC2 NADK NAE1 NAGA NAGK NAIP NAMPT NANS NAP1L4 NBEAL2 NBPF14 NBPF19 NCF1 NCF2 NCF4 NCK2 NCKAP1L NCOA4 NCOR2 NDFIP1 NDUFA1 NDUFA2 NDUFB1 NDUFB2 NDUFB7 NDUFS6 NFAM1 NFE2 NFKBIA NFKBIZ NHSL2 NIBAN1 NICOL1 NIN NINJ1 NKG7 NKTR NMRK1 NOP10 NOP53 NOSIP NOTCH2 NPC2 NPDC1 NPL NPM1 NPTN NQO2 NRG1 NRGN NSD3 NSMCE3 NUDT16 NUDT3 NUMB NUP214 NXF1 OAS1 OAZ1 OAZ2 OCIAD2 ODF2L OGFRL1 OPTN ORMDL1 OS9 OSBPL11 OSBPL8 OSCAR OSTF1 OTULINL OXNAD1 P2RX7 P2RY10 P2RY13 PAK1 PARP14 PARP8 PARVG PASK PBXIP1 PCBP1 PCED1B PCSK1N PDE3B PDE7A PDK4 PDXK PEA15 PEBP1 PECAM1 PELI1 PFN1 PGAM1 PGD PGK1 PGLS PHC2 PHF1 PHKB PHPT1 PIAS1 PICALM PIK3AP1 PIK3CG PIK3IP1 PIK3R1 PILRA PIM1 PIM3 PKM PKN2 PLAAT3 PLAAT4 PLAC8 PLAUR PLBD1 PLCB2 PLD3 PLEK PLEKHO1 PLEKHO2 PLIN3 PLK3 PLSCR1 PLSCR3 PLXDC2 PLXNB2 PLXNC1 PNISR PNPLA6 POLD4 POLE4 POLR2E POLR2L POMP POU2F2 PPDPF PPM1F PPP1CA PPP1R15A PPP1R18 PPP1R2 PPP1R35 PPP1R9B PPP2R5C PPP3CA PPT1 PRAM1 PRCP PRDX2 PRDX3 PRDX5 PRELID1 PRF1 PRH1 PRKACA PRKAR1A PRKCB PRKCD PRKCH PRKCQ PRMT2IP PRR13 PSAP PSEN1 PSENEN PSIP1 PSMA4 PSMB10 PSMB3 PSME2 PSTPIP1 PSTPIP2 PTAFR PTBP3 PTEN PTGER4 PTK2B PTMS PTP4A2 PTPN12 PTPN18 PTPN6 PTPRE PTPRJ PTTG1IP PYCARD PYGL QKI QPCT RAB10 RAB11FIP1 RAB1B RAB27A RAB31 RAB32 RAB34 RAB3D RAB5C RAB5IF RAB7A RAB8A RAC1 RACK1 RALB RAP1B RAPGEF6 RARA RASGRP4 RASSF1 RASSF2 RASSF4 RASSF7 RB1 RBM47 RBMS1 RBP7 RBPJ RBX1 RCAN3 RCOR1 REEP5 REL RELT RGCC RGS18 RGS19 RGS2 RHBDF2 RHOA RHOB RHOC RHOG RHOH RHOQ RIC3 RIN2 RIN3 RIOK3 RNASE6 RNASEK RNF13 RNF130 RNF141 RNF144B RNF149 RNF181 RNF24 RNH1 RNPEP ROCK1 ROMO1 RORA RP2 RPL10 RPL10A RPL11 RPL12 RPL13 RPL14 RPL17 RPL18 RPL18A RPL19 RPL21 RPL22 RPL23A RPL24 RPL26 RPL27 RPL28 RPL29 RPL3 RPL30 RPL31 RPL32 RPL34 RPL35 RPL35A RPL36 RPL36A RPL36AL RPL37 RPL38 RPL39 RPL41 RPL5 RPL6 RPL7A RPL8 RPL9 RPLP0 RPLP1 RPN1 RPS10 RPS12 RPS13 RPS14 RPS15 RPS15A RPS16 RPS17 RPS18 RPS19 RPS2 RPS21 RPS23 RPS25 RPS26 RPS27 RPS27A RPS28 RPS29 RPS3 RPS3A RPS4X RPS4Y1 RPS5 RPS6 RPS6KA1 RPS6KA4 RPS7 RPS8 RPSA RRAS RRBP1 RSL24D1 RTN3 RTN4 RUNX3 RXRA RYBP S100A10 S100A11 S100A12 S100A4 S100A6 S100A8 S100A9 SAMD3 SAMHD1 SAP30 SARAF SASH3 SAT1 SAT2 SBDS SCARB2 SCIMP SCLT1 SCP2 SCPEP1 SDCBP SEC11A SEC14L1 SEC61B SECTM1 SELENOM SELL SELPLG SEM1 SEMA4A SEPTIN1 SEPTIN2 SEPTIN6 SERF2 SERP1 SERPINA1 SERPINB1 SERPINB6 SESN3 SESTD1 SETX SF1 SFT2D2 SFXN1 SGK1 SGTB SH2B3 SH3BGRL SH3BGRL3 SH3BP1 SH3BP2 SH3GLB1 SHKBP1 SHOC2 SHTN1 SIDT2 SIGLEC10 SIRPA SIRPB1 SIRPG SIT1 SKAP1 SKAP2 SKP1 SLA SLC11A1 SLC15A3 SLC16A3 SLC20A1 SLC24A4 SLC25A24 SLC25A37 SLC25A6 SLC27A3 SLC2A4RG SLC2A6 SLC31A2 SLC38A1 SLC39A10 SLC43A2 SLC6A6 SLC7A7 SLC8A1 SLCO3A1 SLFN12L SLFN5 SMAP2 SMDT1 SMIM14 SNAP23 SNF8 SNRPN SNX10 SNX18 SNX2 SNX27 SNX3 SOCS3 SOD1 SOD2 SORL1 SORT1 SOS2 SOX4 SP3 SPECC1 SPG11 SPG21 SPI1 SPOCK2 SPOPL SPTAN1 SPTBN1 SPTLC2 SPTSSA SQSTM1 SRA1 SRGAP2 SRGN SRSF5 SRSF7 SRSF8 SRSF9 SS18L2 SSH2 SSR1 SSR2 ST8SIA1 ST8SIA4 STAB1 STAT2 STAT6 STK17A STK4 STMN3 STMP1 STX10 STX11 STX7 STXBP2 SULF2 SULT1A1 SUPT4H1 SUSD3 SWAP70 SYK SYNE2 SYNGR2 TACC1 TAGAP TAGLN2 TALDO1 TAOK1 TAOK3 TAX1BP1 TBC1D10C TBC1D4 TBC1D9 TBXAS1 TC2N TCF4 TCF7 TCF7L2 TCIRG1 TECR TENT5A TESC TESPA1 TET2 TFEB TFEC TGFB1 TGFBI THEM4 THEMIS2 THOC3 TIGIT TIMM8B TIMP1 TIMP2 TK2 TKT TLE3 TLE5 TLK1 TLN1 TLR1 TLR2 TLR4 TLR8 TM9SF2 TMEM123 TMEM127 TMEM154 TMEM167A TMEM170B TMEM176A TMEM176B TMEM204 TMEM205 TMEM219 TMEM238 TMEM243 TMEM33 TMEM91 TMSB4X TMT1A TNFAIP2 TNFAIP8 TNFRSF1A TNFRSF1B TNFRSF25 TNFRSF4 TNFSF10 TNFSF13 TNFSF13B TNRC18 TOMM7 TOP1 TPI1 TPM3 TPM4 TPP1 TPST2 TPT1 TRABD2A TRADD TRAF1 TRAF3IP3 TRAF5 TRAPPC5 TRAT1 TREM1 TRIB2 TRIM38 TRIM59 TRIOBP TRIP12 TRMT1 TRMT11 TSEN34 TSHZ2 TSPAN32 TSPAN4 TSPO TSTD1 TTC39C TTC7A TTYH3 TUBA1A TUBA1B TUBA4A TUT4 TUT7 TXK TXN TXNDC17 TXNIP TYK2 TYMP TYROBP U2AF1L4 UBC UBE2A UBE2D1 UBE2E2 UBE2J1 UBE2R2 UBL5 UCP2 UNC119 UNC93B1 UQCR11 UQCRC1 UQCRQ USP15 VAMP3 VAMP5 VAMP8 VASP VAV3 VCAN VCL VIM VMP1 VNN2 VPS29 VSIR VSTM1 VTI1B WARS1 WAS WASF2 WASHC4 WDFY2 WDFY3 WDR11 WDR83OS WIPF1 WSB1 YBX3 YWHAB YWHAE YWHAH YWHAZ ZBTB7A ZDHHC7 ZEB2 ZFAND5 ZFHX3 ZFP36 ZFP36L1 ZFYVE16 ZMIZ1 ZNF101 ZNF106 ZNF385A ZNF467 ZNF506 ZNF708 ZNF721 ZNF83 ZRANB2 ZSWIM6 ZYX
Column: pnas.2221007120.sd06.xlsx-Tfh-gene
Caption: Dataset S06 (XLSX)  Click here for additional data file

Paper: PMC10293805 (part 16 of 24)
